Gene lists read by software from the paper's tables and supplementary files (Rummagene). Names were converted to human gene symbols, whatever the organism studied; row order is not kept.

Genes (7): ATM, BIRC3, MYD88, NOTCH1, PLCG2, SF3B1, TP53
Column: APJCP-26-109.nxml-Table_3-Genes

Paper: PMC12082404
